Paper: PMC12527931 (part 1 of 3)
Source: Rummagene, which extracts columns of genes from supplementary tables. Genes are given as human symbols even where the study used another organism, and not in the table's order.

Column: 41594_2025_1616_MOESM2_ESM.xlsx-Table_S4-Unnamed_1
Genes (1117): MRM3, QTRT2, COXFA4, H2BC8, SPATS2L, HSPBP1, ADRM1, EXOSC3, RAB14, PMF1, DNMT1, TELO2, TMED2, CALB1, RPN1, RBBP4, C11orf98, ZNF217, SELENOW, PLRG1, PIGT, VRTN, FAM32A, CHURC1-FNTB, DARS1, GMNN, PKM, H2AX, PLK1, NDUFC2-KCTD14, DNTTIP1, PARK7, CCAR2, MEA1, DHCR24, UBAP2L, RBPJ, LAMP2, PDF, RRP1B, CSE1L, SACK1D, ATP6V1H, ADH5, DDX21, MTREX, ATP5MF-PTCD1, MORF4L2, ARGLU1, PRDX3, APEX1, NDC80, SNRPN, GLG1, FXR1, H4C9, GSPT1, ID2, TUBB2B, NODAL, RPS8, ALDOC, MALSU1, SDHB, LSR, UBA2, SFPQ, SF3B4, NAA15, P4HB, NME1-NME2, COA6, BCKDHA, MED29, KIF1A, CTNND1, RPF1, RPS3, CDCA8, SYF2, EMG1, CKAP2, VDAC2, SNRPD3, RPS4X, TMEM230, TCOF1, SLC39A6, NUSAP1, RRP36, PUM3, KLF10, LSM5, MRPS2, PNPT1, FARSB, HINT2, GTPBP1, SHMT2, UBTF, PTAR1, UBE2G2, MAEA, MRPS6, TPGS2, SRSF11, ACO2, MGST1, PDLIM1, MRPL9, ARF3, EIF3B, MRPL32, SOX2, MPHOSPH10, SREBF1, NCKAP1, HDAC1, FIP1L1, CASP3, MCM2, KDM3B, YTHDF3, FSCN1, ATP6V1G1, CCNK, ARL2, HNRNPUL2, COPS3, H1-5, UBXN4, NES, NFYC, H2AC21, EIF3E, CDC5L, CLSTN1, CRNKL1, CNN2, TPT1, GNG5, H2BC14, DCP2, CCT4, VBP1, MAP4, COPB1, EEF2, LAMP1, DDX18, CCT6A, H3C1, FEN1, ATP5F1A, MATR3, PARP1, KIF2A, SSB, CTSC, CSTF3, SPAG7, DGUOK, WDR82, H2BC4, NDUFB11, EIF5, TIMM50, CD200, CUL4A, EPB41L2, UBE2V1, GARS1, ACIN1, AFDN, ABCF2, SERINC5, SDF4, PDCD6, DCPH1, TIMM17A, CRABP2, RTKN, UTP18, SOD2, COASY, EML4, AP2S1, FKBP1A, IDH1, CYB5B, AKIRIN2, MRPL16, NPM3, NUP98, PLS3, TMX1, LASP1, ACTB, PEDS1-UBE2V1, HSPD1, NET1, EDC4, MYCBP, FKBP10, DR1, HNRNPK, NHERF1, TRIAP1, CYC1, HNRNPC, SUPT16H, FLVCR1, HK1, CAPN1, USP9X, RIOK3, TWSG1, POLR1D, BCL10, TPM2, PRAC1, KPNA6, DDA1, ZIC3, GGCT, GLOD4, GEMIN2, ECD, CLDN6, NDUFB9, ECHS1, GLRX3, CNBP, HCCS, ATP1B3, PNO1, TRIP12, EIF2A, AIMP2, EARS2, ATG4B, ENO1, LAMTOR2, CSNK1A1, ISG20L2, SNX12, PLD3, COX5A, COMMD2, DDX47, SRSF2, NUFIP2, STK24, PCBP2, ARF4, SPINDOC, ARHGAP1, WDR3, CDK1, RBM25, GADD45GIP1, SUPT6H, TBCC, ID1, MRPS10, KIF2C, SPC24, LRPPRC, LIN28A, NFE2L1, TCP1, WEE1, H2BC9, ALDH3A2, RTRAF, PSMB4, GATAD2A, SLC39A1, RBM17, SEC24A, ATP5PD, RBM3, PSMD5, TRAP1, COX7A2, ATIC, UBQLN2, RANBP1, PPRC1, PABPC1, OAZ1, MCM6, H2BC7, DIABLO, PFDN4, MDH2, BABAM1, RACK1, EIF3H, COPS6, GPM6B, BOP1, SLC25A13, LIG1, VIM, PNN, EIF2B1, UGP2, RTF2, PPT1, FH, H1-1, FLT1, RPS2, PPA2, NCAPG, SELENOI, MRPS18C, PRP4K, KAT7, PROM1, H1-10, CAPZA1, AKAP12, MRPL39, DBN1, RPS19BP1, DLST, ATRAID, VPS72, PPA1, SPTLC1, PRIM1, SRPRB, EIF2B4, LMNB1, ESYT1, EIF4A1, SCGB3A2, SAFB, EWSR1, H2AC4, VPS51, EXOSC10, COPG2, TPI1, MYL9, POLR3C, OCIAD2, MRPS25, MORF4L1, HSP90AA1, MYH9, SQLE, LSM3, GYG1, CCDC43, NLN, PRRC2C, TUG1, AHCY, OS9, SF3A1, HDGF, PSMD11, LONP1, MAT2A, H3C2, PWP1, H4C8, IMPDH2, PMF1-BGLAP, MRPS28, CPNE1, GNL3, KIFBP, CENPF, ZSWIM7, ECPAS, GPC4, TUBB4B, IVD, PYCR1, UBA1, CFAP298-TCP10L, BUB1B, H2BC21, UQCRB, RPUSD4, CSTF2T, EIF4A3, SF3B3, RAD23B, OXA1L, MYC, UTP15, MED28, NXT1, TGOLN2, HSPA9, PDCD6IP, ZIC5, STAM, U2SURP, UNC45A, PAWR, RIF1, VCP, NUDT15, MYG1, SARAF, RFC2, ENSA, MIX23, SMU1, SEC31A, RRP9, CLTC, DDX6, AP2A1, SDCBP, SNX3, CAP1, BCCIP, CRABP1, PGD, UBQLN1, DNAJC11, RAD18, C1QBP, TCEAL4, ATP5PB, AAR2, NDUFS6, CDH3, PHB2, PTPRF, SART1, PSIP1, DEGS1, MB21D2, TMEM135, TRMT61A, CLU, ITPA, MRTO4, KIF5B, HDAC3, DLAT, MRFAP1, OAZ2, SKIC8, ZSCAN10, NUP153, PCDH1, CNOT10, PGRMC1, NUCLEOLIN, RAD21, ADD1, SIRAL1, CAPRIN1, CCND1, SIKE1, BZW1, PITPNA, EXOC2, ACTR3, XRCC1, ATG12, TRMT5, RPL13, PRPF38B, FASTKD4, MRPL15, TMX2, SRSF6, MYCN, EIF3G, NGRN, SLC25A5, IMMT, AP3M1, H2AC13, TIMM9, CEBPG, AKR1B1, MRPS17, HNRNPA1, ZRANB2, ZNRD2, ALDOA, NDUFA1, REX1BD, PARL, JARID2, TMEM248, CAPG, DPPA4, ACBD3, ALG8, SLIRP, B3GNT7, EMC4, F11R, SLC29A1, TPD52L2, RPS29, MRPL21, KRR1, ATP1A1, LRAT, CDT1, APH1B, EIF4G2, KLC1, YBX1, ABCE1, RAB8A, H3C11, CD9, MAP1B, SPIN4, KCTD10, APOE, SF3A2, CCNB2, RPL15, DPM1, IPO5, H2AC7, SNRPA, LYPLA2, CDC23, CSNK1E, ANXA7, EPRS1, SSR3, CLNS1A, H2BC12, RNASEH2A, ARL6IP1, DDX46, SET, NOL7, RRP1, ILF3, COX7A2L, SNX5, PRKDC, DDX42, TPTEP2-CSNK1E, AGPS, CTNNB1, CHD4, MND1, HCFC1, DNAJC2, NUDT1, ZIC2, IPO7, TOMM7, HNRNPF, ALPL, H2AC12, AZIN1, TRMT6, MRPS18A, TAGLN, USO1, MRPL44, ATP6V1E1, WDR18, MRPS26, CALR, IFITM3, GPX1, PRAF2, MARS1, CTNNA1, H2BC13, H3C8, TOMM22, RNF138, RRM1, ERLIN2, CEBPZ, PDK3, FTH1, PSMD13, SRP72, MRPL58, SMARCA1, IK, UNG, UTP6, LCMT1, ALDH18A1, DTL, ADSS2, PRPF38A, RNF114, TIMM13, MRPL30, RAB13, MRPL38, RTN4, MFGE8, PIERCE1, TUBA1A, PTMA, COX5B, MLH1, UMPS, POLD1, ESRP1, SMARCC1, DHPS, FOXD3, MRPS14, FDPS, RAI14, ALYREF, MSH2, PPIG, TMED3, H2AC8, NSUN2, HNRNPM, CAD, KDM5B, BRD4, TXNL4B, RBM14, PCNA, GART, SRP54, NOB1, MRPL52, PTBP3, IWS1, GET4, ATP6V1B2, AURKB, U2AF2, NUDT16L1, H2AJ, YTHDF1, ALDH9A1, ATP6V0C, COMT, ARL5B, MCM7, SUPT7L, MRPS27, ERP29, COG4, ZC3H15, ATXN2L, DNAJC30, RAC1, TXNRD1, IER2, CDC6, PRCC, PRPF6, EIF2S2, RAD51AP1, METAP2, TAX1BP1, SART3, TMBIM6, SLC39A10, COPS2, RPL23, TOP2A, CALD1, OTUD6B, SMARCA5, GET3, RABGGTB, UBC, MYL12A, JTB, RPL17, ENOPH1, IREB2, SRP68, H3C12, HIF1A, AASDHPPT, EMC1, SPCS1, MARCKSL1, SRSF1, H3C4, DYNLL1, TOP1, SRP14, HMGA1, ADAM10, DDX5, NIPSNAP1, PDIA6, MTHFD1, H2BC5, WDR33, CDK9, TUBB2A, NOP58, NQO2, SUPT5H, PTBP1, JPT1, ZNF207, HSPE1, DPYSL3, RBM27-POU4F3, EXOSC9, TOX4, PIPOX, PFAS, ADAR, NSUN5, ARL6IP6, STK25, PPM1B, MARCHF7, GNB1, UPF1, H1-2, AP1M2, NOP56, DTD1, CAPNS1, RSL1D1, HADHA, PPIL4, NME4, CCND2, TCF25, RPS15A, XPO1, GTPBP4, HSPA8, ANAPC5, RER1, COX6A1, HCFC1R1, AP1B1, SMNDC1, RPRD1B, TERF1, RAVER1, ETV4, ARID1A, COX7C, HNRNPUL1, MED21, H4C5, FGFR1, SERPINH1, MCM4, TIMM21, MT1X, MYL12B, QSOX1, NAT10, LUC7L, NDUFB2, LIG3, ARPC1A, GNL3L, EXOSC1, PFN2, MRPL54, EIF3L, TIMCC, SEC11A, DNMT3B, MFN2, NOL11, PSMA5, C11orf58, URM1, TMEM128, H1-0, ARHGDIA, GMPS, H2AC20, NCOA5, IGSF8, NDUFA8, RTN3, TMEM69, NUP93, ARPC4-TTLL3, PDHB, ZNF281, GOLPH3, SEH1L, RRP7A, OXCT1, DHX9, UCKL1, WBP11, RPS21, H2BC10, WAPL, HSPA4, RRM2, HSPB1, ATL2, MCM3, RIDA, MRPL34, TXNDC17, MRPL18, DHX36, TPP2, KARS1, MTAP, GOLT1B, PTK7, OTX2, IDH3B, GANAB, TOMM6, EAPP, RFC3, SEPTIN7, TP53, CBX5, USP14, GTF3C4, MRPL20, DDX27, MRPL27, IGF2BP3, OBI1, CLTA, HEATR1, UBE2G1, XRCC6, NASP, ARPP19, REEP5, CECR2, H2BC6, ORC3, ELP2, SAP30BP, MACROH2A1, TK1, NDUFB6, COPE, NDUFA7, ZCCHC3, SRSF10, PRPF4, APRT, AP2B1, PFKM, HNRNPDL, PSAP, PAK2, KHDRBS1, RHEB, TNPO2, RAB11A, SKIL, HJURP, GOT2, UBR5, HSPH1, ALDH7A1, MRPL47, NACA, GLUD1, ADNP, RAB1A, CDC42, MAGED2, NME3, XRN2, TMEM9, IPO9, ATP5MG, PPP1R7, IVNS1ABP, RPL3, SFXN4, RND3, PSMA6, COPA, INTS11, ABCF2-H2BK1, VPS4A, MARCKS, DDB1, INA, TALDO1, MRPL17, HMGN4, SLC39A14, LARS1, MRPS30, NDUFA9, RPL4, TRIM44, CFAP68, PTGES3L-AARSD1, SAP18, RPS20, STT3A, MRPS9, RALA, NRDC, SF3B1, BAZ1B, UFC1, L1TD1, UBFD1, H2BC15, RAN, MDN1, PRORP, PDIA4, RBM27, NUP107, H2BC11, QARS1, H1-4, RAB35, PEBP1, OVCA2, H3C10, AKAP8L, HNRNPA2B1, MRPL12, COX8A, ILF2, VTA1, LRRC47, H2AC15, GIPC1, WDR75, EXOSC6, MMS19, ATP5F1B, HMGCS1, TAF1D, HSP90AB1, YJU2, KRT8, NDUFV2, PJA1, TRIM28, APLP2, HNRNPU, CNIH1, ARG2, PPID, EIF2S3, MEAF6, OSTC, SCNN1A, DDX49, SPRY4, SLC19A1, ZMAT2, ARF6, RPL5, WDR74, RPS13, ZNF483, MAIP1, PFDN1, SRRT, CCDC47, SELENOF, FASN, RBM28, ORC1, H3C6, LRRN1, MRPS11, TPX2, EIF4E, MRPL57, CXADR, STK26, CPSF3, DHX15, OGDH, LYPLA1, GOT1, RNASEK, IST1, H2AC14, SELENOT, CCDC86, FOXH1, TAF11, GRPEL2, EP300, DNM1L, CTSD, VCL, CLPX, CD46, GFM1, FLNA, SEC23IP, SMYD5, H2AC17, TFAM, PRKCSH, AEBP2, CRMP1, PSMB5, H3C3, RBM39, SMC4, THOC6, IARS1, ZFAND3, NUP205, MRPL14, PTCD3, HSD17B4, POLR2B, YIF1A, XPO7, GLYR1, H2AC11, ZNF24, UBE2C, OLFML3, NOLC1, RRBP1, BCKDK, TP53RK, TRIR, ANP32A, SF3B2, COPG1, PRKRIP1, PEX19, RPL17-C18orf32, ITM2B, GORASP2, TFG, TNPO3, SEPTIN2, STMN3, SDHC, VAPA, PFKL, THUMPD1, DDX3X, SYNCRIP, EXOSC7, SGTA, CCT8, NMT1, EEF1E1, RPS16, CSTB, ERI3, EEF1A2, USP44, CCT3, PRDX6, CAV1, SUCLG1, PPM1G, EMC7, GSR, ACSL3, DDX54, NME2, SNRPE, TSN, HSD17B12, IDI1, HK2, CAPZB, METTL1, CCT7, G3BP1, SLTM, MAGOHB, C18orf32, RAB11B, HMMR, NDUFC2, PTOV1, MYH10, PPP4C, SNRNP200, H2AC6, CBY1, DSP, METAP1, IRX2, FGFBP3, TRMT112, ADD2, MRPL22, AQR, ACTG1, VDAC3, EDF1, LIMD2, MRPS35, ACOT13

Column: 41594_2025_1616_MOESM2_ESM.xlsx-Table_S4-Unnamed_13
Genes (349): TMEM147, RPL14, DPYSL2, HACD3, HNRNPU, NOP10, TP53, KIF11, CNN2, STT3A, LCMT1, DCTPP1, SLC5A6, RAB13, COX6B1, PCDHGC4, TMX2, RPL15, CHURC1-FNTB, PSMB5, KRAS, ARL3, UMPS, CHD4, ADD1, TRA2B, H2AC20, EIF3D, PCDHGA11, CCT2, RBM12, RPL11, PCBP1, RPL24, SPINT2, RPL36, HNRNPUL1, TMED7-TICAM2, KDM1A, PTPRZ1, NPM1, PSMA1, PCDHGB7, UBXN1, FKBP1A, H2BC12, HSP90AB1, MRPL53, BEX1, HNRNPM, PCDHGA5, CAPZB, SUMO2, PCDHGB5, FASTKD4, ALDH3A2, MED28, PBDC1, EEF2, ARPC1B, TYMS, NDUFV1, PABPN1, HMGB1, EWSR1, TUBB2B, GAPDH, PPIA, CBX1, MRPL4, PCDHGA10, ZIC3, TUBA1A, PHB1, OAZ1, IDH3B, STRAP, POLR2B, WDR77, DUT, H4C5, NAA15, PDIA6, AURKB, EXOSC2, DDX5, NDUFS6, ENO1, DNMT3B, ANP32A, RACK1, TSN, TARS1, RUVBL1, MORF4L2, AP3M1, PAK1, PCDHGA7, SUPT16H, RPS5, EIF2S3, BCKDHA, PPP2R1A, DNAJA1, CBX3, SEMA6A, ARPC1A, BUD23, PSPC1, B4GALT5, CFL1, MCL1, C19orf53, RPL31, NUP54, OGDH, NUDT3, SRSF3, PTBP1, SF3A1, H4C4, CSTF1, CERS2, EEF1A1, WBP2, EIF3F, NOL11, MTHFD1, SLC38A5, ATP5F1B, SCAMP4, SEPHS1, PCDHGB1, ILF2, UBE2G1, SRP19, H2BC17, NAA50, FLNA, MRPS28, COMMD7, H1-4, SNRPB, MCM3, VPS33A, CELF1, THRAP3, FADS2, TIA1, GARS1, RNF138, RPL35, HSP90B1, EIF3B, PRMT1, TRIR, SKP1, NDUFA7, PSMB2, CALM1, GDI2, RPL5, GNAS, ACTG1, ALDOA, USP22, QKI, TNPO1, ATP5MG, ZNF593, VPS29, KRT8, PODXL, NCSTN, OAZ2, RPS16, NDUFB10, PCDHGA8, RPL26, TUBA1B, EIF3G, FSCN1, PCDHGC3, VCP, LTV1, LAMP2, FAU, NME1, PRDX2, IGFBP2, H1-3, TKT, GAR1, EIF3A, CCNA2, MRPL20, NUCKS1, RBM47, RPLP0, HNRNPA0, PCDHGA3, PHGDH, ARPIN-AP3S2, HSPA9, SHMT2, C11orf98, UBE2D3, RPS4X, BCL2L2-PABPN1, TPT1, HSD17B4, TXN, CFAP298-TCP10L, PCBP2, XRCC6, ATP5MC2, SF3B2, PPP5C, RPL3, ATP5MK, H2BC21, SOX11, DYNC1LI1, KHDRBS1, CLDN6, C1QBP, TOMM70, PCDHGA2, RPL8, SLC1A5, PLPP2, SPARC, SLC25A5, PCDHGA12, GDI1, PSAT1, PCDHGA9, RPSA, H2AC13, ASDURF, ADAR, PCDHGB4, COPB1, RPL23, HNRNPK, ZNF770, EIF4A1, HSPD1, CSDE1, H2BC14, PCDHGA4, EIF4E2, BTF3, PSMB7, ARPC4-TTLL3, RPL10, NCKAP1, EZR, H2BC7, ALDH7A1, SNRNP200, PCDHGB2, UBE2L3, NUDC, SRSF2, PGRMC2, PCDHGB3, HNRNPC, SOX4, H4C8, NDUFA13, CFAP298, AEN, CNIH1, APOE, LMNB2, RPL17, POR, RPS19BP1, EBNA1BP2, NOP58, TMED7, IDH1, SELENOH, PCDHGC5, FKBP4, RPL19, ELOB, KHSRP, PCDHGA6, GOT2, PSMD2, H4C2, SRSF9, PYCR2, PARP1, RPL34, CRIPTO, ACLY, VCL, HIF1A, DDB1, MSH2, SLC25A10, ATP5PB, PSMC2, ATP5F1A, CAPNS1, RPS3, CASP3, PRKCSH, MRPL28, OCIAD1, AP3S2, H2AC17, BIRC5, RPS19, EIF1, RBMX, CYP51A1, RPRD1A, CLTC, PSMF1, RPL32, DDX1, EIF2B1, HMGB3, TOMM40, PET100, GANAB, TPD52, HSPA8, RAB11A, LIN28B, RNPS1, UBC, CDK4, CLU, VASH2, RPL17-C18orf32, PARK7, PAWR, PSMD12, PCDHGA1, PSMD1, EIF4G1, PCDHGB6, MARCKSL1, AHSA1

Column: 41594_2025_1616_MOESM2_ESM.xlsx-Table_S5-Supplementary_Table_5_Primer_sequences_for_qPCR_and_library_construction
Genes (19): GIGYF2, EIF2AK1, MCTS1, DNAJC2, HBS1L, ASCC3, GTPBP2, EIF2S1, EDF1, B2M, EIF2AK2, EIF2AK4, LTN1, N4BP2, ZNF598, EIF4E2, PELO, HSPA14, DENR

Column: 41594_2025_1616_MOESM3_ESM.xlsx-Fig_1d-gene; 41594_2025_1616_MOESM3_ESM.xlsx-Fig_1e-gene; 41594_2025_1616_MOESM3_ESM.xlsx-Fig_1f-gene; 41594_2025_1616_MOESM12_ESM.xlsx-Ext_Fig_1f-gene
Genes (259): EIF4E3, RPS23, RPL39L, UPF3A, EIF1B, RPL4, HSPA14, BAG6, DENR, LIN28A, EIF3D, IMPACT, RPL23A, RPL30, YBX1, SRP72, EIF2AK2, RPL22, GEMIN5, RPS27L, RACK1, CSDE1, PELO, SLFN14, SRP9, PDRG1, ABCF1, UPF3B, GIGYF2, RPL3, EIF3L, RPS3, EIF3M, ZNF598, VCP, EIF1AX, RPL10L, GTPBP1, RPL13, MTOR, APEH, EIF4G3, PRMT3, EEF1A2, EIF2AK4, RPL32, EIF3A, SKIC8, RPL8, DCP1A, RPL10, DRG1, ABCE1, PAIP2, EIF3I, LTN1, EEF1B2, RPS21, PARN, GTPBP2, EIF2B5, EIF4EBP2, RPS27, RPL15, EEF1D, RPS27A, DHX36, RPS19, SMG5, ASCC2, RPL36A, EIF3J, RPL7A, SKIC3, UPF2, EIF5A2, EIF4E2, EIF4B, NAA16, EEF1G, RPLP2, RPL31, CPEB2, RPL23, RPS3A, RPS4Y1, EIF2B2, RPS25, EIF2D, RPL14, RPLP1, EIF4EBP1, CPEB1, RPL24, EIF4G1, NAA15, EIF2B1, RPS12, SMG1, RPS20, EIF3CL, SMG7, PYM1, NEMF, RBM3, EIF3C, SRP19, RPS16, RPL35A, RPS4X, LARP4, ANKZF1, EIF2B3, RPL34, ERI1, RPL28, RPL3L, EEF2, EIF6, NOB1, SBDS, EIF2S2, OLA1, RPL36AL, RBM24, TCF25, EIF5AL1, EIF2AK1, SEC61A1, RPL27, SKIC2, PABPC1, EIF4EBP3, FXR2, IGF2BP2, PFDN5, RICTOR, PAIP1, NCK1, RPLP0, RPS7, LSG1, TNPO1, HBS1L, RPL26, RPL22L1, EIF4E1B, EIF2S1, UPF1, EIF3B, VBP1, LARP1, RPL13A, DDX3X, RIOK2, EEF1E1, RPL5, EIF1AD, EIF2S3, EEFSEC, IGHMBP2, EIF5A, EIF2A, LARP4B, EIF5B, RPS13, SMG6, RPS10, ANGEL2, RPL10A, RPL39, RPL41, SEC61A2, RPL36, RPL37, ASCC3, EIF4H, YAE1, NAA11, RPS8, DHX9, SRP68, RPS15, DHX29, CARHSP1, GSPT2, LTV1, RPL27A, RPN2, RPL11, RPS17, TRIP4, SMG9, DND1, EIF4ENIF1, UBA52, RPS9, EIF1AY, RPS29, RPS6, EIF4G2, PABPC3, ZC3H12A, FMR1, RPS28, DNAJC2, RPS2, EIF3G, PFDN2, FAU, RPL35, PABPC4, RPL19, RPL9, EIF2B4, RPS6KL1, RPL18, EIF3H, NAA10, RPL21, RPS26, RPS14, EIF3E, EIF4E, EIF4A2, RPL7, RPL18A, EIF4A3, EIF4A1, NACA, RPL17, EIF1, EIF5, RPS6KA2, RPS6KB2, RPL12, RPL37A, EIF3F, NACA2, RPS4Y2, RPL29, RPS11, IGF2BP3, RPL6, RPL7L1, RPS5, CIRBP, EIF3K, NACAD, RPS18, SMG8, MCTS1, RPL26L1, RPL38, RPS24, TARDBP, RPS15A, EEF1A1, EEF2K

Column: 41594_2025_1616_MOESM4_ESM.xlsx-Fig_2a-gene
Genes (240): RPS15, RPL28, RPN2, MCTS1, RPS4Y1, RPL27, NAA15, RPL9, EIF3M, RPL38, ANKZF1, RPS18, PABPC1, DRG1, LTN1, VCP, EIF3F, EEF1A1, EEF1A2, EIF2B1, RPL36, PAIP1, RPL12, RPL41, EIF4A1, PYM1, EIF4ENIF1, RPL35, PABPC4, RPL18, EIF2B2, EIF3A, ANGEL2, PFDN2, RPL6, NCK1, EIF4G2, RPL10A, NOB1, RPL37A, EIF4A3, EIF4E2, RPL35A, EEF1B2, SKIC8, YAE1, EIF3B, LTV1, RPS4X, VBP1, ASCC3, EIF2B5, RPL21, EIF5A, RPS15A, EEF1E1, RPS6KB2, EIF3CL, RPS10, SLFN14, EIF5, EIF2AK2, HBS1L, RPS23, EIF4H, EIF2S2, RPL7L1, GIGYF2, EIF1AX, SRP9, LSG1, APEH, TARDBP, EIF2S1, RPS8, ABCE1, EIF2B3, EIF4G3, CPEB2, RPL29, RPL36A, RPL5, SMG7, RACK1, IMPACT, SMG1, RPS16, CSDE1, NACA2, DHX9, EIF4G1, PAIP2, UPF2, RPL34, EIF6, IGF2BP2, SMG9, NACAD, ZNF598, SBDS, SKIC3, RPL14, PELO, RPL18A, RPS27, EIF2A, RICTOR, TNPO1, LARP1, EIF4E, MTOR, RPS3A, GTPBP2, CARHSP1, RPLP0, EIF3C, RPS26, EIF2S3, RPS14, BAG6, CPEB1, RPS3, RPS2, RPL8, EIF1, SEC61A1, EIF2B4, EIF3G, RPL15, SMG6, RPS6KA2, EEF1D, RPS29, PDRG1, IGF2BP3, RPL19, SKIC2, RPS9, RPS5, RPS27L, EIF3L, RPS19, RPS17, SMG8, EEF2K, RPL7, UBA52, FAU, RPS25, LIN28A, YBX1, RPS24, TRIP4, FXR2, PRMT3, RPL37, DENR, OLA1, PARN, RPS11, EIF4EBP1, LARP4, RPL26, EEFSEC, SRP72, RPL10, NAA10, ZC3H12A, RPL23A, RPS6, EIF4B, RPS13, DCP1A, GEMIN5, UPF1, RPL27A, EIF2AK4, EIF3E, EIF4A2, RPS27A, RPL36AL, RPL13A, LARP4B, ERI1, RPLP2, RPL31, EIF1AD, RPS12, RPL3, EIF4EBP2, RPL23, RPS21, RIOK2, EIF3H, SMG5, RPS4Y2, RPS7, RPL22, RPL17, HSPA14, EIF4EBP3, SRP68, RPS20, RPL4, RPL39L, NACA, NAA11, EIF3D, RPL13, NEMF, RPL32, RPL7A, DND1, ASCC2, SRP19, RPLP1, ABCF1, EEF1G, EIF3I, GTPBP1, RBM3, RPL39, EEF2, PABPC3, PFDN5, DDX3X, DHX36, RPS28, RPL30, EIF2AK1, DNAJC2, DHX29, EIF3J, IGHMBP2, UPF3B, EIF3K, EIF5B, RPL11, RPL24, EIF4E3

Column: 41594_2025_1616_MOESM4_ESM.xlsx-Fig_2b-gene
Genes (244): EIF5A, RPL28, EIF5B, LARP4, EIF5A2, RPS3A, YBX1, EIF4B, RPL29, DRG1, DHX36, EIF4E2, RPL37, RPL11, EIF2AK2, EIF3F, RPS27A, CARHSP1, RPS24, RPL21, CSDE1, RPL3L, RPL15, NACAD, RPL27, NEMF, SBDS, RPL35A, RPL34, HBS1L, DDX3X, LARP4B, RPL30, EIF3C, UPF3B, EEF1B2, RPS14, PAIP2, IGF2BP2, PFDN2, RPS16, MTOR, SMG1, DND1, EIF4H, EIF2D, EIF4EBP1, SEC61A2, EIF3M, VBP1, RPL19, IMPACT, NCK1, RPS4Y2, IGHMBP2, EIF2S1, EIF4A1, EIF3K, PRMT3, EIF1AY, SKIC2, CIRBP, EIF4EBP3, PYM1, EIF4EBP2, LARP1, IGF2BP3, GTPBP2, RPL9, EIF2B3, EEF1E1, RACK1, APEH, EEF1D, EIF2B1, RIOK2, EIF3D, RPS13, RPL35, SMG5, RPL24, ZNF598, EIF1AX, EIF2A, RPL23, SMG6, RPS21, RPS2, RPS25, TARDBP, NOB1, NACA, RPS17, EEFSEC, PDRG1, RPL36A, EIF2B2, RPL31, RPL17, GSPT2, RPL37A, RPL26, EIF3I, RPLP1, RPL5, ASCC3, BAG6, EEF2K, RPL23A, SKIC8, NAA15, ABCE1, PAIP1, RPS5, EIF2S2, EIF3A, RPS27L, EIF3B, SLFN14, YAE1, PABPC3, RPS23, EEF1G, RPS6KB2, RPS4X, LIN28A, EIF2B5, LTN1, RPL12, RPS11, RBM3, LTV1, RPL26L1, EIF4E3, RPL39L, EIF2B4, MCTS1, RPS19, RPS15, ZC3H12A, FXR2, EIF2AK1, EIF2AK4, EIF1, EIF3H, RPS26, SMG7, SMG8, EIF4E, ERI1, RPS9, RPL18A, RPL3, DCP1A, EIF1AD, DHX9, DHX29, TNPO1, RPL10, NACA2, RPL4, SRP68, RPL36AL, EIF6, ANKZF1, RPS28, RPL10A, RPN2, UPF2, UPF1, RPS4Y1, TCF25, RPL39, RPL7, HSPA14, PABPC4, RPL13, PFDN5, TRIP4, EIF4G1, RPS20, SRP72, RPS6KA2, NAA11, LSG1, EIF3J, DNAJC2, RPL18, ASCC2, PARN, EIF3E, FAU, OLA1, RPS10, EIF3CL, RPL7L1, RPS6, UPF3A, RPS6KL1, RPL27A, RPL38, GIGYF2, EIF3L, RPLP0, EIF5AL1, GEMIN5, DENR, RPL7A, RPL8, EEF1A2, RPS7, RPL22L1, EIF1B, ANGEL2, RPL41, RPS15A, NAA10, RPLP2, RICTOR, EIF4E1B, EEF1A1, PABPC1, NAA16, EIF3G, EIF4A3, EIF4ENIF1, RBM24, RPL10L, FMR1, SMG9, RPS18, RPL36, GTPBP1, RPL6, SRP9, SKIC3, SRP19, EIF2S3, RPS12, RPL14, VCP, RPS27, RPL32, RPS8

Column: 41594_2025_1616_MOESM6_ESM.xlsx-Fig_4d-Gene; 41594_2025_1616_MOESM19_ESM.xlsx-Ext_Fig_6f-Gene
Genes (28): CALR, WARS1, NANS, HSP90B1, MTHFD2, EIF4EBP1, HSPA5, SESN2, PPIB, CHAC1, PDIA4, TMEM50B, ATF5, ATF3, GARS1, SEC61A1, EIF1, MTDH, SSR3, SSR2, PDIA6, SSR1, PSPH, TMED9, ATF4, DDIT3, ASNS, DNAJC3

Column: 41594_2025_1616_MOESM14_ESM.xlsx-Ext_Fig_2a-gene
Genes (16): PELO, EIF2AK1, EIF2AK2, EIF2AK4, GTPBP2, HBS1L, EIF4E2, DENR, GIGYF2, GTPBP1, DNAJC2, LTN1, ZNF598, MCTS1, HSPA14, ASCC3

Column: 41594_2025_1616_MOESM14_ESM.xlsx-Ext_Fig_2f-Unnamed_0
Genes (19): GIGYF2, EIF2S1, ASCC3, ZNF598, GTPBP2, EIF2AK4, DDX3X, EIF2AK2, EIF4E2, PELO, HBS1L, HSPA14, NEMF, GTPBP1, DENR, MCTS1, DNAJC2, LTN1, EIF2D

Column: 41594_2025_1616_MOESM16_ESM.xlsx-Ext_Fig_3-Unnamed_0
Genes (272): UBA52, BAG6, RPS12, RPL11, EIF4A3, APEH, RPL7A, RPL29, RPL3L, RPL38, RPS18, RPL26, RPL7, RPS26, EIF4EBP2, ETF1, RPL10, DHX36, EIF2AK4, PAIP2, EEF1D, ASCC2, RPLP2, SMG9, EEF1A1, ABCF1, YBX1, RPS6KB2, RPS3A, RPL31, EEF1G, RPL17, EIF5, IGHMBP2, RPS15, EIF3F, EIF3M, EIF3L, EIF2A, EIF4A1, FMR1, RPS6KA2, EIF3I, LTN1, RPS27, PDRG1, EIF2B4, RPL24, RPS29, NAA11, SKIC2, RPS11, RPL30, EIF2B2, NACA2, RPL23A, DCP1A, RPL15, EIF4EBP3, PYM1, EIF5A, RICTOR, NAA16, RPL37A, SEC61A2, EIF3K, CPEB2, RPS23, PABPC4, TARDBP, RPL4, RPL6, MCTS1, GSPT2, DRG1, RPL12, SKIC8, RPL35A, RPS24, RPL18A, RPL10L, IGF2BP3, RPL32, RPS27L, RPL23, EIF1AY, EIF2D, EEF1E1, EEF1A2, IGF2BP2, RPS4Y1, DENR, SMG1, NCK1, RPS28, RPS4Y2, ABCE1, RPS2, EEF2, RPL22, EIF4G3, PABPC1, RPS9, EIF1AX, RBM3, UPF3A, PELO, DDX3X, EIF4E, ERI1, RIOK2, SLFN14, HSPA14, RPLP0, NAA10, EIF5AL1, NACA, TCF25, EIF4E1B, TH, PFDN5, ASCC3, UPF2, GTPBP1, RPL13A, SMG7, EIF6, EIF5B, EIF2S3, EIF4E3, NANOG, SEC61A1, FOXA2, RPS3, ISL1, ZNF598, EIF3CL, SMG8, RPL5, EIF4ENIF1, EIF4EBP1, YAE1, RPS10, DHX9, EIF4B, SYVN1, DHX29, RPL22L1, RPS13, UPF3B, VCP, LARP4, EIF2B5, GSPT1, RPL26L1, RPL3, RPL37, LIN28A, EIF2S1, EIF2B3, RPL13, LTV1, ANGEL2, RPL36, GIGYF2, CARHSP1, RPL27A, RPL36A, EIF4H, RPL7L1, RPS7, CIRBP, EIF1AD, POU5F1, EIF1B, GEMIN5, PAX6, MTOR, RPL28, EIF3B, EIF2S2, RPS4X, RPL8, LARP1, EIF4E2, SRP72, EIF4A2, SRP9, RPL18, NAA15, DNAJC2, RPL41, RPS6, RACK1, PRMT3, EEFSEC, RPL10A, FAU, RPL27, RPL19, RPLP1, EEF1B2, RPL35, RPS8, GTPBP2, RPS21, RPL34, CPEB1, ZC3H12A, EIF2AK2, NACAD, EIF3H, SRP68, RPS20, EIF3E, RPS19, EIF2AK1, EIF2B1, LARP4B, EIF3C, IMPACT, RPS15A, EEF2K, RPL21, RPS17, SMG6, UBE4A, RPS16, TRIP4, LSG1, EIF5A2, VBP1, NES, ANKZF1, RBM24, EIF4G1, HBS1L, SKIC3, RPL39, NOB1, DND1, EIF3A, CSDE1, RPL9, RPL36AL, RPL14, SBDS, SRP19, RPS5, CHAT, OLA1, EIF4G2, PFDN2, NEMF, RPS14, PARN, EIF1, RPS6KL1, SMG5, EIF3D, PAIP1, TNPO1, EIF3J, EIF3G, PABPC3, UPF1, RPL39L, RPN2, RPS27A, RPS25, OLIG2, FXR2

Column: 41594_2025_1616_MOESM17_ESM.xlsx-Ext_Fig_4e-Unnamed_0
Genes (5): FOCAD, SKIC2, SKIC8, SKIC3, AVEN

Column: 41594_2025_1616_MOESM18_ESM.xlsx-Ext_Fig_5b-hiPSCi_sgZNF598_upreg
Genes (749): DHX57, MSMO1, TMA7, SLC7A2, PPA1, NET1, DLGAP3, TAF7, SRSF4, DIRAS1, PAPOLA, TPM2, PALB2, PRMT1, ZNF85, LDLR, ANO6, RPL27A, NCOR2, USO1, HNRNPK, DMTF1, CDK11B, USF3, SOD1, TPM1, HNRNPM, RBBP7, RIMS3, KIF20B, CLSPN, LIN28A, RPS2, EIF5AL1, ZRANB2, ATP6V0E1, RRP9, ABCC4, IARS1, HIPK2, CHCHD3, MRPL1, TUBA1B, RNF6, CENPE, SEM1, PCBD2, PSMC6, TPM3, PKDCC, MDC1, ZNF253, DDX1, NUP62, TASOR2, CCT2, ARMH4, RPL21, ADIPOR1, ATF3, VIM, FHOD3, RPS29, ACLY, POLD2, RNF20, RPL22L1, ZNF480, GEMIN5, SF3A1, SERF2, RPL37A, RPL34, SLC7A1, CHAF1B, PPP1R15B, CERS6, HS6ST2, DTL, TRAPPC4, ERBB2, MORC2, NOP56, NUCLEOLIN, RPL29, DEF8, SIPA1L2, THUMPD1, LETM1, NT5DC1, SKA1, HSPA4, MVD, CTDSPL, POU5F1B, FOXL2NB, E2F8, ZNF107, CHAMP1, COA4, TIMCC, NR6A1, AKAP8, SHISAL1, LYN, KIAA0930, KDM5B, GBX2, KDM1A, ELK4, IBTK, PRICKLE1, PES1, SF3A3, PPIA, GINS4, SEPTIN11, PSME3, GOLM1, PTPN14, TRIM28, DHX9, YWHAQ, CDH11, SDAD1, PNRC2, ATF7IP, UCHL1, SEC61A1, SSR3, HMGN2, ANAPC1, COX4I1, TMSB10, ARPC3, WDR77, MT-ATP6, ABCF1, DPYSL5, CAVIN1, NAE1, SSR1, DEPDC1, CYP2S1, NDUFS2, ZNF850, HK1, RGS5, PPP2R2C, AHNAK, CDC5L, GAR1, EPHB2, SAE1, SLIT2, SUMO2, R3HDM1, ACAT2, ZNF551, COX7B, ARL6IP4, ZNF845, PAICS, DHX38, AURKA, CHAC1, MNT, TUBB2B, RPL10A, CAPRIN1, HIF1A, ZNF143, UBA52, ORC1, MTHFD1L, RBPMS2, OAZ1, GPX8, ZC3H15, NSUN2, NDUFB1, RPF1, SNRPG, KREMEN1, ZNF146, CLDN6, ETV5, CCT4, CSDE1, UBXN2B, MRPS9, PLK2, MTOR, SNX5, AATF, MAP7D3, PUM3, MRPL11, SRSF6, GNL3, UTP4, WDR75, LPGAT1, PABPC1, PSMF1, RPL12, RSL24D1, CDC20, AKAP12, POLR2A, JDP2, WNT5B, MCM4, GART, PA2G4, TMEM88, CYCS, ATP5MC3, PGM2L1, MAFB, PABPC4, PI4K2B, MDM2, ZFR, AMOTL1, LMBR1, CALN1, NUTF2, TENT5C, RLIM, CDCA7L, GLRX3, MYL6, RPS19, CCDC141, RAB11FIP1, UQCRFS1, SP1, HM13, PBRM1, YME1L1, MAP4K4, SART1, TOMM22, SF3B3, EPM2AIP1, UAP1, ARF1, ILF2, NUP160, RPS20, PPM1E, M6PR, RAB2A, NUP37, CIZ1, ADAM9, BOLA3, EDA2R, SOX9, MMP2, NARS1, PIMREG, AEN, EPB41L2, SAAL1, TIMMDC1, FTL, ZNF721, NAP1L1, LRRN1, POLR2L, MT-ND3, YJU2, NUCKS1, RANBP1, MAVS, KANSL2, CCT5, RDX, OGDH, RPS24, CCT8, RIOK1, KIF1A, TACC3, EIF4EBP1, AMOTL2, SARS1, HSP90B1, ZW10, MT2A, VDAC1, PSAT1, HNRNPC, NPAT, ZNF134, SREK1, ZNF260, ME2, ZNF430, DSG2, HMGCR, ZHX2, PLCD3, ZMPSTE24, DDX23, IMPDH1, SLFN5, HSPE1, SQLE, CCNB1, CBX5, EIF4E2, NCAPD3, LASP1, RPS26, PSPH, POLR2G, CEP85L, ZMYM4, PTPN13, RPL35, KLHDC7A, AGAP1, CKAP2L, CDC6, TOPORS, LDAH, RPS12, SMIM12, TMEM200A, UQCRQ, ANAPC5, AMER1, ATP5PB, UQCRB, PPP1CC, VSNL1, KIF3B, MRFAP1, TSG101, UBC, URB1, CALM1, HMGA1, HNRNPU, TSEN15, HMGCS1, TANC1, EDF1, TRAF6, STEAP3, RPRD1A, OLA1, THAP12, RB1CC1, ETF1, KRT8, TIMM8B, CFL1, GTPBP4, NAV1, FLNC, MORF4L1, NT5DC3, SLC30A1, TSR1, MAK16, TMEM167A, EIF5B, SLC5A6, PCK2, RPL14, CPNE2, SDC2, PRKAA1, KIF20A, RAN, TENM4, SPATA13, EIF4A2, FMNL2, CTPS1, TTLL4, RPL10, PHAX, DCTN1, LARS1, ANXA3, SDC3, RPS14, GALNT16, GARS1, ZNF507, KRT18, LMX1B, UTP20, FAM168B, KIF1C, ARPC2, PTBP3, GRIK3, EPC1, MDM4, SACS, SESN1, RTCB, HSPA5, CDH2, TNFRSF10B, CCN2, PANK3, HSP90AA1, RPS6, MYL9, THRAP3, LZTS1, PHLDA3, HACD1, ZNF180, TAF15, POLR3G, SACK1D, TARDBP, BLTP3A, HMMR, HSPA8, CTCF, STXBP1, COPB1, NAV3, POLR3B, TFRC, CCT7, L1TD1, MT1X, SMC3, U2SURP, TPX2, SMARCD1, ZNF100, WDR43, CRYBG1, CLNS1A, RPL6, SSRP1, DHX36, CSNK2A1, GNB1, NOC2L, GRPEL2, RFWD3, SPATS2L, UBB, HSPA9, HYOU1, SUPT16H, ARRDC3, BOP1, DAG1, TCOF1, SLC7A5, SARAF, KIF21B, ZNF766, OAT, SRBD1, SNRPA1, ECE1, INTS13, AGRN, NDUFS5, SLC25A5, MARS1, NOL8, HDLBP, C1QBP, RPS27A, GSTCD, ATF4, DDX21, SNRPF, SCCPDH, SET, BTF3, EIF3D, RPLP0, KNOP1, FAM114A1, IDH1, MTREX, ESPL1, SLC1A5, CSE1L, SLC39A14, CDT1, ANXA2, CPNE3, ABCE1, SLC7A11, RPS27L, BTG2, HEATR1, U2AF2, RPL24, GRPEL1, TTK, TLN2, TMED2, BMS1, POMK, PCNA, SEPTIN9, AHSA1, EMC2, BCCIP, GTF3C1, EPRS1, ANXA5, INSIG1, EIF3M, RIPOR2, TMA16, RPL32, ACSL4, RPS4X, EIF4B, CCT3, ZNF304, FGFRL1, UHMK1, CDKN1A, XPOT, RPL19, EIF2S2, PRR36, BCLAF1, CKAP2, HAX1, IDI1, TLN1, ADI1, TAFA5, CKAP5, MTHFD2, HSP90AB1, ATP1A1, ASS1, HMGB1, CCNT2, RPL37, SRM, GOT1, WDR3, LSS, OSTC, PSMD2, SLC25A13, CARS1, XRCC6, DUSP6, CYP51A1, IPO5, MPHOSPH6, ZNF84, PRMT5, PCYOX1, HNRNPA3, E2F7, PSME4, NUP155, DHX29, SPP1, SF3B2, NCAPG, SAR1B, CCT6A, ADNP2, NGFR, RPL7L1, PDIA3, API5, PTPN11, RPL23, CDCA7, RPL11, DDX24, TBC1D5, ERCC6L, IQGAP1, TRIAP1, EIF1AY, NIP7, VDAC2, ZNF75A, ASCC3, EFTUD2, KRT19, CANX, MCM10, RHOB, SUMO1, NASP, C1orf226, SLC29A1, DNTTIP2, JPH4, ASNS, EPB41, TOMM70, NPM1, XBP1, DDX3X, PLEKHG3, RPAP1, HERPUD1, STIP1, JUP, CALR, COL26A1, CGN, ZNF24, RPL30, PGD, DIS3L, NDUFB10, WARS1, BMERB1, PKP4, DNAJC13, MRGBP, IWS1, SRSF5, H2AZ1, DNMT1, HNRNPD, ATR, COPB2, SPTLC1, RPS21, INHBE, EEF1B2, RAD21, SRP14, HSPD1, RPS27, VDAC3, NCBP1, CACYBP, FDFT1, EPCAM, SLIRP, TXNRD1, P2RY1, LRRC8A, GLYR1, SESN2, MEST, KARS1, TIMM44, KPNA2, RPS7, AARS1, TCP1, EIF4G1, NOVA2, TNS1, SLC3A2, LPIN1, HNRNPA2B1, NOLC1, EIF4G2, TUFT1, NUP188, RANBP2, MT-CO2, MAPRE1, NQO1, GPCPD1, YBX1, RPL7, C11orf58, POLR1F, ZNF22, DNAJA1, EBNA1BP2, FKBP4, TP53INP1, ADM2, RPAP3, RSL1D1, YARS1, MORF4L2, SF3B1, RBL1, ATAD2, RPS5, BAIAP2L1, SHANK2, SLC1A1, H2BC18, MICAL3, RPS3A, RND3, DBI, EIF5A, ARCN1, SRGAP3, NME1, HJURP, RANBP6, TPR, RPL36AL, DHCR24, CHD7, GDF15, SERPINH1, ODC1, PDCD11, RPL4, ZBTB24, LDHB, CALD1, YWHAZ, PHB1, HSPH1, LIN7C, YWHAB, RPL7A, MRTO4, CDC37, MRPS12, FARSB, MAP2, UTP14A, RPN2, CAD, EML4, SLC7A3, RARS1, MT-CO3, SHMT2, METAP2, ADCY2, TCAF1, EIF1, SBF2, COPS3
